Paper: PMC7107168
Gene lists read by software from the paper's tables and supplementary files (Rummagene). Names were converted to human gene symbols, whatever the organism studied; row order is not kept.

Column: main.nxml--Farm_ID
Genes (8): ATP5PF, F10, F2, F3, F5, F7, F8, F9
